Paper: PMC11733158
Gene lists read by software from the paper's tables and supplementary files (Rummagene). Names were converted to human gene symbols, whatever the organism studied; row order is not kept.

Column: 41467_2025_55932_MOESM10_ESM.xlsx-Supplementary_Data_7-Unnamed_10
Genes (8): GALM, MAPRE3, GAS6, CDCA2, PTGDR2, UAP1, GINS4, DIO3
